Gene lists read by software from the paper's tables and supplementary files (Rummagene). Names were converted to human gene symbols, whatever the organism studied; row order is not kept.

Genes (20): IL1B, CXCR4, MMP2, BCL2, ERBB2, APP, AKT1, TNF, PPARG, SRC, GSK3B, HMGB1, CASP3, SIRT1, ESR1, PTGS2, MMP9, VCAM1, NFE2L2, EGFR
Column: JCMM-29-e70630-s001.docx-1-Gene

Paper: PMC12133450
